Paper: PMC7492387
Gene lists read by software from the paper's tables and supplementary files (Rummagene). Names were converted to human gene symbols, whatever the organism studied; row order is not kept.

Column: Table_5.xls-expressed_gene_RPKM-Gene_symbol
Caption: (Figure 4B). We can found the details of the differentially expressed genes (DEGs) in **Supplementary Table S5**  Click here for additional data file
Genes (56): ADAM15, B9D1, BLOC1S2, BTF3, CAV1, CERT1, COA1, CSNK1E, DMTN, EIF5A, ELK1, EMC4, FCF1, FCHSD1, GLRX3, GLYR1, HNRNPDL, KCNMA1, KLC1, LUC7L, MAGED2, MAN2C1, MDK, MYO9B, N4BP2L2, NBPF9, NCOA3, NDUFA10, NFKB2, NR4A1, NRG1, PDLIM5, PKM, PLD3, PSMF1, PSPC1, RAB3GAP1, RBMS1, RHBDD2, RUFY1, SEC24C, SF1, SHC1, SMARCA4, SOD2, STAU1, STYXL1, SYNPO2, UBE2I, VEGFA, WRAP53, YWHAZ, YY1AP1, ZMIZ2, ZNF438, ZSWIM8
